Paper: PMC8167098
Source: Rummagene, which extracts columns of genes from supplementary tables. Genes are given as human symbols even where the study used another organism, and not in the table's order.

Column: 41467_2021_23374_MOESM3_ESM.xlsx-Supp_Fig_2a-Unnamed_7
Genes (21): UBA7, C6, F9, F7, ACKR2, CENPX, C5, MAB21L3, C9, CLIC1, TWF1, ARHGEF15, CD80, F8, NDUFA2, C7, ATP5PF, MSH5, F5, GPANK1, SEMA4D

Column: 41467_2021_23374_MOESM3_ESM.xlsx-Supp_Fig_2c-Unnamed_7
Genes (14): C5, F5, MSH5, GPANK1, ARHGEF15, ACKR2, ATP5PF, C6, CD80, C7, TWF1, CLIC1, F7, MAB21L3

Column: 41467_2021_23374_MOESM3_ESM.xlsx-Supp_Fig_2f-Unnamed_2
Genes (10): GPANK1, C5, ATP5PF, ARHGEF15, MAB21L3, TWF1, F5, ACKR2, CLIC1, C6
